Paper: PMC6341498
Gene lists read by software from the paper's tables and supplementary files (Rummagene). Names were converted to human gene symbols, whatever the organism studied; row order is not kept.

Column: CN-17-84.nxml--Unnamed_0
Caption: **1**  Summary of ectonucleotidase expression and role during rodent brain developmentNPP1NPP2NPP3TNAPNTPDase2NTPDase3eN
Genes (5): ALPL ENPP1 ENPP2 ENPP3 NT5E
